Paper: PMC8429710
Source: Rummagene, which extracts columns of genes from supplementary tables. Genes are given as human symbols even where the study used another organism, and not in the table's order.

Column: 41598_2021_97538_MOESM1_ESM.docx-0-Abbreviation
Caption: Dermal fibroblasts were plated in DMEM **1**  Supplementary Information
Genes (6): ACTA2, CCL2, COL1A1, COL1A2, MMP1, TIMP1
